Paper: PMC6334744
Gene lists read by software from the paper's tables and supplementary files (Rummagene). Names were converted to human gene symbols, whatever the organism studied; row order is not kept.

Column: fgene-09-00699.nxml--Candidate_gene
Caption: methods and which spanned 86 genes (Figure 8, Table 3). Similarly, a total of 6**5**  Candidate regions and genes identified to be under selection by a combination of at least two methods in the southern Ethiopia long fat-tail vs. thin-tail sheepPDE6DCOPS7BDIS3L2FABP3RMND5AD8CASMYD1FABP1TPH2TRHDESYT10ATXN10WNT7BTSPAN8MGST1PKD2L2FAM13BWNT8ANME5BRD8KIF20ACDC23GFRA3CTNNA1LRRTM2SIL1SPATA24DNAJC18SMIM33TMEM173PSD2FGF1ARHGAP26FRYRXFP2MAP2K4LPGAT1NEK2RIN2ATP10ASPINK8NME6CATHL3BAC5PPARDFANCETEAD3TULP1FKBP5CSGALNACT1SH2D4APSD3
Genes (49): ARHGAP26, ATP10A, ATXN10, BRD8, CDC23, COPS7B, CSGALNACT1, CTNNA1, DIS3L2, DNAJC18, FABP1, FABP3, FAM13B, FANCE, FGF1, FKBP5, FRY, GFRA3, KIF20A, LPGAT1, LRRTM2, MAP2K4, MGST1, NEK2, NME5, NME6, PDE6D, PKD2L2, PPARD, PSD2, PSD3, RIN2, RMND5A, RXFP2, SH2D4A, SIL1, SMIM33, SMYD1, SPATA24, SPINK8, STING1, SYT10, TEAD3, TPH2, TRHDE, TSPAN8, TULP1, WNT7B, WNT8A
